Paper: PMC9304894
Source: Rummagene, which extracts columns of genes from supplementary tables. Genes are given as human symbols even where the study used another organism, and not in the table's order.

Column: DataSheet9.CSV--Table_S2_DEGs_of_fatty_acid_metabolism_pathways
Caption: Click here for additional data file
Genes (23): HADH, HACD3, ADH1A, ELOVL2, HACD1, ACAA1, ACOX1, ECI2, ACADM, CPT1B, ADH6, ADH1B, ELOVL3, ADH1C, GCDH, ACSL6, ACAT1, ECHS1, ACOT2, ACSL4, ADH4, ACADSB, ACSBG2

Column: fgene-13-894736.nxml--Genes
Caption: GAPDH were designed and purchased from TsingKe (Wuhan, China) and could be traced in **Table 1**  Primers of ACADM, ACAT1, CPT1B, HACD1, and GAPDHACADMACAT1CPT1BHACD1GAPDH
Genes (5): CPT1B, ACAT1, GAPDH, ACADM, HACD1
